Paper: PMC10027606
Source: Rummagene, which extracts columns of genes from supplementary tables. Genes are given as human symbols even where the study used another organism, and not in the table's order.

Column: tkad008.nxml--Unnamed_2
Caption: evidence that miRNAs play a critical role in the cellular mechanisms of septic AKI (**Table 3**)  miRNAs-mediated cellular mechanisms in septic AKIERRFI1/STAT3NRP1WWC1THBS2Bcl-2AQP2CDK6; PDCD4, PTENPPARAVDRFOXO1DUSP7-HMGB1FOXO3HAVCR1RUNX1OXSR1NOTCH3Wnt5aHDAC4TXNIPSTAT3Nrf2PTENAMPKCXCL12ATG7
Genes (21): STAT3 WWC1 BCL2 FOXO3 NRP1 PTEN HMGB1 HDAC4 FOXO1 OXSR1 NOTCH3 DUSP7 ATG7 AQP2 TXNIP VDR RUNX1 HAVCR1 THBS2 CXCL12 PPARA
